Paper: PMC7442911
Gene lists read by software from the paper's tables and supplementary files (Rummagene). Names were converted to human gene symbols, whatever the organism studied; row order is not kept.

Column: main.nxml--Unnamed_0
Caption: and are shown in Table 5, Table 6, Table 7, Table 8, Table 9, **Table 10**  Computation of row sum and column sum to identify net cause and effectC1C2C3C4C5C6C7
Genes (6): C4A, C2, C3, C6, C5, C7
